Paper: PMC7557250
Gene lists read by software from the paper's tables and supplementary files (Rummagene). Names were converted to human gene symbols, whatever the organism studied; row order is not kept.

Column: 41392_2020_355_MOESM4_ESM.xlsx-Supplementary_Data_S3-Unnamed_1
Caption: expressed (BH adjusted p < 0.05 and log2 COVID-19/Control >1 or <−1, Supplementary Data **S3**)  Supplementary Data S3
Genes (623): HNRNPH3, GSTP1, CARS1, LAMC1, PPA1, MYL1, COPA, EIF3M, RO60, CSE1L, RPS2, CUL2, SERPINA3, HSPB1, ACAA2, OLA1, RCSD1, FERMT3, SYNCRIP, PSMA5, RAB8A, IFITM1, DNAJC9, AGFG1, MYH10, DES, GLRX, AHCY, PDLIM1, ATP6V1B2, PSMB2, EIF4E, MMP8, TUBB, AGRN, KIF5B, SLC2A1, PGM1, HSPA5, PBXIP1, ATP6V1C1, TTR, HSPA8, HNRNPF, FBLN1, PRELP, CKB, RPL9, C1QC, ARHGDIB, OXSR1, ITIH3, CARHSP1, CAPG, AOC3, APOC3, UBA6, CSRP1, ACO2, PECAM1, PGP, RAB14, ALDOC, RAN, RHOA, GSTO1, CORO1B, CRK, PALM2AKAP2, RPL15, SLC12A7, MTCH2, CNN2, RRAS, PSAP, ANXA3, EEF2, RPS12, NID1, SEPTIN2, PSMB6, ACO1, SFTPA1, AZGP1, PCBD1, TPD52L2, CES1, SLC25A5, RPL36, RPSA, GSTK1, AGER, RAB8B, ACADVL, AHNAK, UBXN1, PDHB, MSN, SIRT2, CA2, UBR4, CD47, UBE2V1, TMED2, MTPN, FTH1, FKBP1A, PRDX3, SNX5, COPB1, LRG1, ECH1, TMX1, DEFA3, CUL1, STAT3, NPEPPS, DPYSL2, RRBP1, BROX, CTSG, ITIH4, CLTC, GPX1, MLEC, ECHS1, APOD, KTN1, SCRN2, EEF1A1, MTHFD1, MYH9, MYO1C, PA2G4, PRMT5, IDH2, RAC1, HDGF, A2M, DAZAP1, GYPA, AP2M1, ARCN1, MRC1, SFTPB, DPP3, CALM3, GLO1, ITGB1, CCT8, SSB, RPL4, ACTR3, MDH2, ABCE1, SORBS2, G3BP1, YWHAB, VASP, LYZ, CAVIN2, TKFC, PSMD11, COL6A3, PSMD2, REXO2, ELN, HYOU1, HADH, STRAP, PSMB5, PYGL, H2AC14, MAT2A, WASHC2A, ADH1B, RPS21, GNAQ, PLS3, MACF1, OGN, ANXA11, PRDX2, TGFBI, HSPG2, ATP5F1C, ATL3, NCBP1, MGST1, BLVRB, CACNA2D1, PSMA7, PKLR, STAT1, CDC42, PTPN11, TLN1, PRKAR1A, EIF4G2, ASAH1, PLEC, DYSF, SEPTIN11, ENDOD1, AHSP, PSMC2, LUM, APCS, LSM4, ARG1, TNS1, VWF, APOL1, NCK1, SEC13, AMBP, TMED7, PARVA, SPTB, MYL12A, UQCRC2, TBCB, HP, ATP5PB, PSMA3, DYNC1H1, S100A9, COL1A2, VIM, RABEP1, F13A1, HAGH, LAMB1, EPB41, CUL3, ASAP1, CPNE3, AP1B1, DSTN, RAB1A, MAOB, ACP1, FNBP1L, STIP1, CLASP2, FLNB, PSMD3, LOC102724594, LXN, H6PD, EHD3, HPX, SRP14, CAST, CD14, RALA, TARS1, SND1, PGAM1, H3-3A, WBP2, HNRNPU, LTBP2, CASP3, ACTR2, PRDX1, CNRIP1, PDIA6, ABHD14B, IST1, IGLL5, PSMF1, TRIM28, UFM1, RDX, PKN1, GNB1, CS, ATP5PF, TUBB4B, MAP4, PRDX6, PSMC1, SRSF2, PICALM, GNAS, RAD23A, ANXA5, GCA, TCP1, MT-CO2, VDAC2, KHSRP, ATP5PD, CNDP2, LCP1, MAPK3, VPS35, TCOF1, GLS, GLMN, HNRNPA3, BOLA2, VAMP7, HPRT1, ACOT7, COL6A1, GDI2, TPM4, ETHE1, KCTD12, EPB42, HK1, EIF3J, USP14, CFH, H4C1, LAMA5, EIF6, STMN1, DHX9, PIP4K2A, UTRN, EIF4H, COL12A1, SNCA, VCL, RAB35, ATIC, ACTA2, ANXA4, ATP5F1B, PTPN6, ANK1, CAVIN1, FSCN1, DPYSL3, PDXK, HBD, PSMG1, SPTBN1, PEX19, ATG3, SERPINB6, GMPR2, TYMP, CTSD, RBX1, PRKCSH, HSPD1, DBI, RPS8, SERPINA1, GOT2, SKP1, BCAM, CHORDC1, LMNB1, ARPC4, SORBS3, ABCB6, PPIB, PREP, CRLF3, RUVBL2, SCFD1, SERPINH1, PRDX5, XPO7, RAD23B, SOD1, NAXE, COPG1, ACP5, UBQLN1, GMPPA, LDHB, B2M, GNB2, ZYX, JCHAIN, P4HB, HSPA2, CTSH, PLIN4, RPL18, PSMC5, ACTN4, PSMD9, VCAN, RAB11B, EFHD2, SAMHD1, RPL5, ANP32A, ALDH2, NNT, PSMA1, CSTB, NSFL1C, PPIA, SFPQ, HNRNPH1, PPL, NARS1, TAGLN2, CORO7, ANXA2, GOT1, NUMA1, ITGB2, TNXB, GANAB, DMTN, TMOD1, CP, NIT2, CAPN2, VDAC1, USP9X, NCEH1, UBE2K, TUBA1B, ETFA, SSR1, ATP5F1A, C1QB, HP1BP3, RPL3, SPTA1, PPP2CA, RPL28, CYB5R3, ST13, MYL6, ANXA6, ACAT1, VPS4A, HADHA, PAFAH1B3, DPT, ADH5, RACK1, SERPIND1, USP15, PLPBP, PTBP1, FLOT2, CAPZA2, CA1, BPGM, EPS8, COL1A1, CMPK1, PCBP2, IQGAP2, IMMT, CANX, ADD2, TPM3, UQCRC1, PKM, RAB7A, DDT, VTA1, EHD1, MYH11, ANXA1, CDH13, EFEMP1, CNBP, ITIH2, SLC4A1, MAP2K3, LRRFIP1, FKBP4, ENSA, COASY, AP2A2, PRXL2A, EIF4A2, RPL24, SH3BGRL3, NUTF2, GAPVD1, UQCRB, APOA2, HSD17B10, RPS5, SULT1A1, SORBS1, AP2S1, RPS27A, UQCRFS1, ADD1, COL14A1, SORD, MFAP4, IAH1, TXN, TJP1, NID2, LASP1, ENO2, CBR1, NDUFS3, EPHX1, FIS1, MTURN, C7, CPNE1, YBX3, CTSA, FLNA, FN1, EPB41L2, CYRIB, UGGT1, TMSB10, CAB39, EEF1B2, GMFB, CD44, LGALS3, AKR1C1, MYH14, MCAM, HSP90B1, YARS1, RNPEP, CPT2, FHL1, STOML2, CALR, EHD2, QDPR, GDI1, CD55, PRNP, C8A, GIMAP8, CPN2, CLIC4, PAICS, ERP44, WDR1, LGALS1, H2BC14, FABP5, COL4A2, PSMB4, S100A6, ECHDC1, PHB1, S100A11, PMM2, HSPB6, COPB2, VDAC3, HNRNPD, SEC24C, TALDO1, LAMB2, STOM, COQ8A, SPTAN1, POR, PDIA3, PPP2R1A, ALOX5AP, IQGAP1, CAT, NDUFA12, TPP2, PHB2, SERPINB1, HNRNPC, CDC37, VAT1, NDUFS1, GNAI2, ALAD, AKR1C3, PSME1, ACTN1, PABPC1, AKR1A1, GCLC, COG3, GNAI3, HBB, DNM1L, CAPNS1, PTPRC, DCTN3, RSU1, HNRNPA2B1, VTN, TUFM, AK2, OTUB1, EZR, RPS4X, EIF3C, SLC25A24, PPM1B, MX1, RPL12, PRKDC, CNN3, IPO9, HMGCL, TRIM25, FLOT1, DLD, SLC29A1, BANF1, VARS1, SEPTIN9, F9, COL6A2, GPD2, RPS7
